Paper: PMC11349632 (part 3 of 4)
Gene lists read by software from the paper's tables and supplementary files (Rummagene). Names were converted to human gene symbols, whatever the organism studied; row order is not kept.

Column: Table11.xlsx-BTM_Genes_Li_et_al-Column5
Genes (287): FNDC3A CDC37 BTNL8 HLA-A CDH17 DYRK1A CD40LG CCNT2 COL5A1 DERL3 GIPC2 DHX58 FUT7 HOXA5 IFIT1 AKR1C3 GNA15 AVPR2 DRD4 ITGB2 ANGPTL2 ARHGAP6 CXCL10 ARRB2 ATF2 CAD BRCA2 BAG4 ELAVL3 CKAP2 C2 COL1A2 PXYLP1 CCL23 ALOX5 SLC36A1 PRRG4 EGR1 CDCA7 MAL ARHGEF12 DPP4 IL10 GZMB B3GNT5 CD300A IL23A CCT4 ITM2A MAGOH FCER1G CHST15 CLDN2 EXOC1 IGF1 FAH CALD1 C1S CD74 MISP ITK ERBB4 BTG2 CAMK4 IFNA10 CD72 ATAD2 BMP2 FHL2 DUSP1 CYP3A5 AQP1 CRISPLD2 CD40 CSF2RA EPS8L3 CDK14 HDDC3 FES CCL20 EPB42 PHTF2 AKT1 COL4A1 KIR2DL3 ARHGAP25 ALAS2 FYN CDH11 ASAP2 DAAM2 DLC1 CD83 EBF1 C1orf162 CCNC LILRB1 DMD NUP133 MOGAT2 CCNB1 CARD11 EIF2S2 FLNA CNOT3 CTR9 CIITA C5AR1 HAVCR1 FGF5 CCL18 HOXA4 BTLA CCNA2 ATP5MF CYP3A7 GRINA CDH3 COX5A CALCA IL2RG CDC34 G6PD CENPC CEACAM7 CRIM1 CD300LG EVI2B CSMD1 CCL4 CCR2 C1QB IFNA7 HOXA10 FANCD2 C2orf69 ALDH6A1 PDZK1 HLA-DMB FCGR2B MACF1 CCR7 MYG1 CXCL2 ARMC1 CCR1 COPE MORC3 DCLRE1A CCL19 COL23A1 BIRC5 DDIAS ATP11B CD96 CXCL12 DTYMK C1QC LAMC1 INPP5D CTSL FLRT2 BTAF1 ICAM3 CCNB2 MEA1 CXCR1 CD27 IFNG CAV2 ADGRG5 ANKH CD180 CYP4F2 CLK1 CHEK1 AP2M1 KIR2DS2 FASLG CPPED1 GATA3 APOBR CD19 APEH CTSB CYP4A11 CCL5 AURKA COL1A1 CLDN4 NUP107 AFF3 BUB1B ETS1 CEBPB DDC ASPM BLM C3 NDNF BUB1 BTBD3 HHEX BTK BLK HOXA2 ATF1 PSMA2 CTSS NPY5R DENND2D CHUK CCT3 FMR1 BNIP2 MSH2 GASK1B BBS10 DCN BCL2L14 CLDN3 ALDH1A1 CDX2 CCNL2 KCNIP4 CAND1 CYP11B1 CCN1 COX5B AMER2 ARHGEF4 FBLN1 ASGR2 CD9 KCNC3 NUP155 HLA-DMA CD247 CXCL3 EPB41L3 C7 CEBPE CCNG1 CENPE GNAZ FXYD3 CD1B BCL11B BBOX1 SLC18B1 SHLD2 CD69 CD2 CD86 CXCL1 C1QA CCN2 CCL2 CDC45 DDT GREM1 EFCAB5 IFIH1 FPR2 CRNKL1 ARHGDIA IL1A DCAF15 CPOX CARD9 CUL5 CCDC80 CD7 CDKN2B FPR1 DIPK2A F2R COX6A1 BZW1 CX3CR1 CACNA2D3 BLNK CFD ATP2C2 EDN1 ECM2 ADCY9

Column: Table11.xlsx-BTM_Genes_Li_et_al-Column6
Genes (295): ITK ATP8B4 DES ELAPOR1 FASLG ATP2A3 DPP4 CFB DEK DLD CD14 DOCK4 CCRL2 VCPKMT DPYS CD247 ACP3 DUSP6 CCL4 DRAM1 CEACAM1 ALDH2 DPYSL3 IL6 LYN FBXW7 CLDN3 CD83 IFI30 IFNA14 HLA-B GUCY1A1 CD8A CD2AP CLDN4 CD79A HLA-DOA MEF2C DPYD DEFA5 CDCA2 KCNQ1 ITGA4 EIF3J C1QC NRXN3 CDH11 CCR2 C7 CXCL10 CCN1 CORO2B NDFIP2 LIF CCNE1 LTB4R TACR3 ANKRD40CL ARG1 COL11A1 FYB1 MYLK CDCA3 IGFBP5 IFIH1 CAMK1 FAM153A RBMX CXCL2 CUBN GRAP2 CDHR5 COL4A2 GATA3 COL1A2 COX6C CD2 KIR2DL4 IGSF6 CCN2 NCAPD2 ATP8A1 BMPR2 CDC6 CTSV SPDL1 CCR7 RAB26 PIK3C2A LAG3 CDA HOXA9 CTPS1 MIF GAS1 IL1B CCT7 NUP155 DACT1 IMPA1 ALKAL2 ITGAM MAP2K2 ASAP2 GET3 CYP3A7 CENPF CD180 HHEX KIR2DS3 ALG8 DNM2 IFIT1 CAV2 JAML IFNG DLG4 CLDN7 CDK1 GFI1 APEH ETS1 NUP54 ATP11C CD200 HLA-DMA HACE1 CCT5 CPOX BANK1 GFI1B CD3E EXO1 GNA15 CD24 ARHGEF12 LRP1 CYP4F3 PSMA3 FOXO4 BMP4 EBI3 BCL6 CLRN3 BZW1 CRYBB3 CD58 BUB1B HMBS HSD17B4 IFNA10 COL5A1 FOSL1 NDUFA8 CISH CD3D HOXA3 AQP1 F3 NDUFB7 CD38 CCL23 DUSP2 LRRN3 NUP160 COL1A1 IL1RN GP1BB LPCAT2 ATP5PO HOXA4 FGL2 CEACAM5 COX6A1 ESCO2 FMO3 CD1C GPR18 ILK AP2M1 CASP8AP2 FOXA2 CDCA7 ASPM FNDC3A GP5 PANK3 CXCL13 IGFBP7 EPHB1 CYP11B1 CD4 CORO1A COL3A1 EFEMP1 CXCL16 IRF7 CA2 LPGAT1 AURKA FAAP100 CCL19 DOK2 FRZB SLC13A1 CYP4A22 EXOSC3 CALCRL GABRB1 CETN3 IL10 CCL8 FLNA ADGRG1 CEACAM8 IL7R CCT4 EIF3D CCR5 GTF2A1L FANCG CCL21 CXCL12 CYP1B1 DDX3Y CD19 AQP9 CPNE1 GALNT3 CFD COXFA4L3 LY86 CD80 G3BP2 ATP5F1D CIDEC ELOVL4 CSF3R ARHGAP30 CMPK1 SLC16A14 NLGN1 NUP133 FABP7 EGR3 DAAM2 NFKBIA RUBCNL IL17RB SLC36A1 E2F7 CAMK2D CX3CR1 GIPC2 ERBIN HOXA5 JUP EVX1 COPB2 FCN1 FYN CDC25A GFRA3 CEP55 MSH6 HIF1A CD96 F2RL1 LST1 HHIP CD40LG HLA-DPA1 CLK1 GNAQ RIGI CARD9 HCK CTSD DGKZ ESPL1 ETV1 GREB1 BUB1 FES DMD EIF4G1 HIKESHI CPVL CELSR1 CCNC ANLN FOS GPR183 CTTN COL10A1

Column: Table11.xlsx-BTM_Genes_Li_et_al-Column7
Genes (289): MAP3K11 DNASE1L3 HOXB3 FGFBP2 DNAJC9 HOXA4 INPP5D KIR2DS1 P2RY2 NUP205 NCAPD3 LDB2 AURKB AMER2 CD200 DEFA5 MICU2 EPCAM FNDC3A CCNE2 FN1 CLDN4 BASP1 FEV IL40 COLEC12 HCK SLC16A4 EPHA2 DHCR24 CD69 CD27 NDUFA11 CCT6A HLA-DPB1 TIMMDC1 ITGAL CYB5B LIF DDC FAP GEM FANCI GAB2 LYN MEF2C PMS1 CCL5 CCDC22 RB1 KLF1 HOXA9 ERBB4 EBI3 CLDN7 KITLG CDX1 LAG3 CCN2 GP1BB CDC25C DCK COL11A1 OSM IL1RN ALOX5 CD79A CUL5 CAMK2N1 GATA3 H3C6 ADGRL4 IL23A FFAR2 CCNT2 CXADR ATP1B2 IFNA16 LCP2 FCER1G CEACAM6 FCMR MIOX CETN3 FOXL1 GIMAP6 OAS1 E2F2 IFIT2 HNF4G MYH10 LAMA4 LPCAT2 GIPC2 CALCRL ARHGAP4 AOAH NLRC4 NR2F2 FLNA RIGI C1R ERBIN H1-10 DEK IL15 DONSON FOXA3 DEPDC1 NIBAN1 FIGNL1 ELAVL3 LBR BRD2 MDFIC NDUFA5 CRNKL1 SF3B6 CD19 RIMS3 CENPK GNAI1 DUSP6 DENND3 CD1E IL32 HOMER3 GAGE1 GRID2 PIK3CD CD40LG GMPR BMP2 ITPR3 CDKN2C GRIK3 CD86 CMTR2 HS2ST1 DNM2 TMEM156 PDGFC JUP GPR171 FAAP20 CCT5 EIF4H RNF6 PHTF2 PSMA4 COX6B1 CYP4F12 CCR7 CLIC3 LGALSL FOSB ADGRE1 FLRT2 BLTP1 GLT8D2 CD3E LMOD1 MEN1 HERC4 EREG MISP CDKN2AIP BST1 CXCL8 IL2RB CCL2 CD2 ADGRD2 CD4 MME FYB1 CHUK FOS CTSH LUM CEACAM5 EPS8 NUP107 HLA-DMA CDC7 IREB2 TMEM263 CD22 HDAC2 FAM20C JMY CDCA7 ITK ACSM5 ARHGEF10L SERINC5 PIK3CG CLDN5 DEF6 MAP3K2 ENG HRH4 AXIN2 CDKN2B HOXB2 COL4A5 CFB BCL11A ACSL1 HLA-C EHHADH NDUFA3 EGR1 GMDS HIKESHI HOXA7 CXCR4 H2AX MAL PCNA IFNA14 IFITM1 KIR2DL5A COX7B CENPA EHMT2 CIITA NDUFB9 CXCL10 CD6 CCNA2 CDC6 COL3A1 DGKZ EGR2 CAPG TMEM154 CD3D CD1B MAP1S EIF3E EHF DMD CTSZ CCDC167 CSF2RA CD1D CD24 HMGCS2 KIF21A CXCL1 GP6 NUP160 GCH1 COL1A2 INHBA IL2RA CD34 FAR2 SLC37A3 MBOAT7 CHCHD3 BUB1B GALNT7 MAP2K2 DUSP1 CLRN3 FUT7 IL1R2 C3AR1 NDUFAB1 F11 CSRP2 NOS1AP GAB1 CHRDL1 IL1A BTC CHL1 F13A1 CST3 TVP23B DPF3 CHI3L1 CCR10 GART CD28 COL5A1 SLX4IP

Column: Table11.xlsx-BTM_Genes_Li_et_al-Column8
Genes (307): CTSS CDK2 MS4A1 GPR18 COX7C C1S HOXB2 HLA-DQA1 ACTN1 HLA-DMA ESAM EIF3F CCNB1 FCGR2B CLEC10A RNF186 HLA-DMB ERRFI1 BTBD3 SNRPA IL7R GABRB1 FLNA JPH2 INS GJB2 BLK BCL6 IL15RA CFTR OAS3 CLEC11A ICAM1 HOXC10 DSCAML1 FN1 MED1 COX6C PPOX GHR INSYN2A MED23 FRZB KNL1 MEOX2 MAPK14 CDC20 MCTS1 NDUFA2 NRP1 IFNA16 GLYAT IFNA14 CD3E GMDS NLRP3 CYBB CLK1 IL17A CDC25A ETFA DHCR24 ITGB4 CCR2 HAUS3 IL15 EHF IRF7 SEC23A PRKCH DDX60 NCF2 CENPM PIK3R3 NUP133 GZMB DGKZ ITGA4 DTD2 PCTP TMEM140 CD22 RIGI MIS12 MGLL LGR4 CD96 IFI30 FOXN1 GIMAP4 PTAFR CEACAM8 KIR2DL1 EGR2 LTA FZD1 PSMA5 P4HA2 CCDC85B HOPX SLC17A1 NRAS FECH CD3G FOSL1 PSMB10 HOXB5 PKHD1 COL4A1 CTHRC1 CD28 LCN2 GIMAP6 MAP4K1 IL1B IGFBP7 MAPRE3 BIRC5 GRIN2B CD52 MBOAT2 PLCB2 CHRDL1 FOXA2 PLEKHF2 G0S2 MRGPRF COLEC12 HS3ST3B1 FMR1 NUP37 DMD CD86 HLA-DQA2 CPNE5 ITGA2B HDAC2 AKAP19 NDUFB1 CCT7 IFNA2 FEN1 NUP205 NPTN HEMGN GRIN1 IRAG1 ID1 ARHGAP9 PLPP3 C5AR1 ANOS1 KCTD15 GRAP2 ADGRL2 JAM3 CCR5 KLF12 EED FHL2 CKS2 FBXO5 RP2 ANPEP RAPGEF6 NLGN1 GMPS ADRB2 JUNB KIT CD247 CD9 PLCG1 CD5L SGMS2 SPNS1 PIKFYVE CDK1 IFNA4 CCL7 FES NOG LCK GPX1 NUP35 CORO1A PLAU HASPIN CD24 ELF3 DUSP3 FUT7 HOXB9 CXCL2 SV2A PRELID1 SERPINF2 MAP7D1 NAPA BRCA1 HMG20B JAK3 AFDN MGAM PDE6D IMPA1 KIR2DS1 TEK CST7 CSF1R CTCF FSTL1 DONSON ELOVL4 RLIG1 LMOD1 CYP4F2 CDKN3 CD1E CD36 LGALS1 COL1A1 MYLK POLD1 CCL20 GP9 KLF5 CDK14 HOXA9 GXYLT2 PDLIM7 HNF4G GMNN CBX4 ENPEP CSF3 GNAQ HCAR3 CMTM2 FOXA3 LEP MICU2 TMEM200A FAM43A EHMT2 IL4I1 KIF15 EZH2 HOXA6 DSP CDCA5 IL6 CSF2RB SERPINA1 GOLPH3L PDE4D LYN IL2RB NDUFB10 ITM2A CXCR6 COL16A1 EGR3 CYP3A4 COL12A1 LUM SLC60A2 HLA-DPA1 CRY1 FKBP3 MYH11 RPS6KB1 CHI3L2 HOXA5 PIK3C2A NEK7 CFH ITGB2 PURA KIF4A COL5A1 IFNA10 FPR1 CDX2 DEPDC1B COL3A1 ABHD17A CCT6A NIF3L1 FBN1 HGS HCLS1 BLTP1 F5 FUCA1 ADGRL4 CLDN7 HBEGF E2F7 HOXB4 LAMC1 HHLA2 AGMAT CLEC5A TRABD2A LIF REEP1

Column: Table11.xlsx-BTM_Genes_Li_et_al-Column9
Genes (301): CLIP4 FMR1 MAP2K2 E4F1 EPHB2 PRF1 PRKCH SFN OLFM4 RBBP8 KIR2DL2 CCNB2 INHBA LYN GATA3 PTH2R LOXL2 LGALS3 GMPS CDC25C FOSL2 ITGB6 CLRN3 PSMB8 CCDC22 GFRA4 GBF1 EEA1 IER3 PTGDR EFCAB14 GSPT1 CELSR1 CD72 CDK1 ITGB3 GTF2H1 MAZ CREB5 POLD3 BTLA SRP9 MYO1A CCR7 NR1H2 EIF3G CORO1A RNASE4 NFIA MTO1 KIR2DS2 FPR2 IFNA21 MAD2L1 RAD50 HCLS1 GOLT1B SERPINE1 ELAVL3 LPXN DOCK2 RFESD FCRL3 HOXA9 MLLT3 NAE1 NUP43 MXRA5 KNTC1 NDUFA3 COL4A1 CCT8 CTSW KLRC3 EMP2 CLK4 LBH EGR3 RANBP6 RORA TMEM144 LILRB1 ADAP2 PHTF2 BEX3 ECM2 LAMB3 CD3D MELK ITGB7 CD320 CYP4F3 MGP SLC22A2 GIMAP6 NBEAL2 E2F2 CD3G ENPEP CCT7 GZMK CFI SOS2 HPRT1 KCTD12 EHF CDH1 OASL GHR HLA-DPB1 IL13RA1 ABHD17A ALCAM HMGA1 PAX2 C2 IFNA14 CLPTM1L SNRPD1 PANK3 EPCAM GPR19 STAB1 OSM KIR2DL3 NDUFB11 HOXA7 SPTAN1 SOCS2 HOXC11 SPDL1 NPR3 PRKCD IL1RN PTAFR CSF3 CDK6 IL1R2 GPR15 PLXDC2 IMPG2 SIX4 PDLIM7 GAL3ST1 PRKCG CSF3R ARHGDIA PAN2 MAP3K10 MCEMP1 CPNE5 RASGRP1 NOD2 APOBEC3A AOAH PTK2 AGXT2 PARP9 KDM5D IRAG1 GREM1 PAK1 CD247 KIF2C CSF1R GNG12 SORT1 CENPM COL3A1 NR3C2 METTL5 HOXB3 GYPA NUP37 OSTM1 PLEKHF2 CHST15 CDH17 RASA2 IL15 COX7A2L FCER1G MPDZ BRCA1 UGT2A3 ELP3 CEP55 DUSP1 RAC2 NOC3L CHI3L2 SEC24B PEG3 DUSP6 PIK3C2A JMY IFNA7 DYNLT3 PIK3CD PSMA6 HHIP VSIR FRAT2 LRRC19 CD79A NBL1 GNAZ NPY1R MAGEA12 ERBIN GATA1 LCK GAA TIMMDC1 DDX60 COL5A2 IGFBP5 FCMR ICOSLG NEK7 ERBB4 CYP1B1 HLA-DQB1 HNF4A LAD1 MBNL3 CLEC5A MYL9 NUP54 HOXB6 EPB41L5 NR4A3 MCM6 HLA-DRA CD36 DIPK1B GMNN ICAM1 CLU FOXA3 FLNA FN1 PSMC6 IFIH1 E2F1 PAICS DDIAS LAMA2 IL1A SLC40A1 NDUFA7 PPP1R12A MATR3 NREP CTLA4 GNAI2 GJA1 CPNE2 IFNG CHIT1 HNF1B HOXB5 CCL23 PCDH7 IFI35 SLC17A3 ISG15 PSMB3 PRKCA CXCL11 COL4A2 CRTAM CUL5 PIK3R5 FZD2 KCNA5 FSTL1 OSBPL1A IL23A GAB1 RB1 CD24 G3BP2 CYP3A5 COL14A1 CDT1 LIME1 COL1A2 HTN1 CD27 THBS1 GM2A IL6 PRKCB LIN28A ITGAL CCR1 HMG20B RGL1 LRRC32 IFNA4

Column: Table11.xlsx-BTM_Genes_Li_et_al-Column10
Genes (295): RHCE LCK COL5A1 ITGAX COL1A1 RUVBL1 CD3E PFDN4 TAP1 GP6 TBC1D8 NUP85 CD79B CDX1 CD79A GNG12 GUCY2C RFC2 LY75 PRKCD PHC2 DENND5B PFAS EIF3H LAMB1 CEP55 IL2RA HNF4A E2F2 CCL4 NUP37 TRHDE MDFIC NOVA1 PPP1R15A RUNX2 NPC2 PLIN5 LBX1 PCNP CD7 FMO3 ESM1 ARHGDIB SLC2A2 PLA2G4A HOXB6 KYNU MCTP1 NEDD4 CENPE MS4A3 PBX1 IRF4 NDUFB3 TBC1D3C CLU SOX9 SPAST GNAI2 DNAJA3 SLC3A1 IRF7 ADGRF5 DHX58 FCRL5 GRIA4 NR4A1 HOXB4 RNF139 COL4A1 MMP1 CSF1R PLPP2 KNL1 FUT7 NDUFA8 INHBA NRIP3 KCTD16 SLC22A11 SNRPD2 CXCR3 TIMP2 GPX2 MCM2 TBXAS1 RAD51C GAB1 NINJ1 PLSCR4 NOC3L LILRB2 FCER1G GALNT14 HEMGN ITSN2 BBOX1 GFRA3 SH3TC1 CMTM8 LTBR NR1I2 MATK TNF TXK HLA-DQA1 MYCL ENG MAP7D2 CCT8 PIK3C2A PAK1 KIF11 MYH11 EPCAM KIR2DS3 IMPDH2 CSF2RA MRGPRF GNS LCP1 GNG10 SPARC FOS MSH2 CLEC4A ECT2 PTCH1 LTBP2 CDK6 HEPACAM2 MTMR8 EDNRB GTF2E1 COL3A1 MFSD12 PILRA CREBZF IL23A PDGFRA PCSK6 PLCG2 APOBR DLG4 KIF14 EXO1 POLD3 REL FCER2 MAD1L1 MGST1 PLSCR1 HLA-DMA NRXN3 CHEK1 H2AX G0S2 SH2D1A MCM4 CSF3R GNG11 CCNE1 RANBP2 TPM1 RARA CD3D POLR2E UGT2B15 CX3CR1 KIR2DL1 FA2H BRIP1 PEG3 LOXL1 KPNA2 DCN NUP42 SPI1 RUBCNL MYLK CD4 PTPN6 HEPH GNB2 NDUFB10 CD28 MAP7D1 GAS1 NR2F2 LAMC1 PLCXD2 CLPTM1 EZH2 NUP43 GNB4 UBE2Q2 ITGB5 HCK TGFB1 MAPK6 NPTN MAP1B MAPK8IP2 MAP3K8 F2R LYN LEF1 STEAP4 CDC20 DAPK1 RNF111 HNRNPLL NFKBIA FBXL15 RNF6 THAP12 GTF2H1 SULF2 CLDND1 NTF3 LTB PKP3 PCOLCE MAML3 IFNA7 KIR2DL3 JUP C3 MLF2 HOXB7 SDK2 TNFAIP8 C1orf162 CEP152 LPCAT2 HOXB13 COL4A2 PKN1 GNG8 CYP3A7 COXFA4 CD8A HOXC10 IL6R CHAC2 CXCR2 COX7B NR1H2 IKZF5 ROCK1 EOMES IFNG ITM2A IFNA10 CCN2 IFNA14 SMAD1 IFNA4 IGF1 PRKCQ APOBEC3B IL1B CXCL8 JUNB ELANE CH25H PSMC2 CTSB ESRP1 CCR5 HLA-DRB1 REEP1 PNOC CRABP2 BPIFA1 CDT1 PSD ADCY9 PTGER2 LAMC2 HSPA6 H1-0 RHOC RASGRP2 NKX2-1 HNF4G SCAND1 HOXB2 FLNA IMPA1 SEMA5B RB1 PIKFYVE GOPC

Column: Table11.xlsx-BTM_Genes_Li_et_al-Column11
Genes (303): SMC3 SPDEF LY86 E2F5 HTN1 ELANE CD9 CLEC11A HNF1B RNF6 IL1R1 RSAD2 MEF2C NR4A3 PRNP FASLG MCM3 BHMT GNG11 MAP3K7 IFNA16 LAMP2 PRKCE MMP2 KIR2DL5A DYSF FBXW2 TMEM45B TGFBR3 CDK14 LGALS4 MORF4L2 SLC40A1 UBR1 CEP55 KLF13 HLA-DRA PTGS2 EIF3K RGL1 PISD MASTL IL32 RANBP6 MRGPRF COL5A2 KIF15 EIF2B3 GAL3ST1 RASGRP4 MYH11 KCNK5 ROCK1 CXCL12 EPS8L1 THEM4 NRBP1 NDUFA6 FBXO5 MYLK SIX5 PLEK2 TCL1A IL1RN STXBP3 SLC38A1 SYK PMEPA1 HBEGF TNFRSF18 PIK3C3 LAMB2 MAP3K8 IFNA14 SCAI PROS1 PTK2 PPP1R14D HOXB3 DOCK4 SLC13A1 RASSF7 PAK1 BUB1 MCTP1 ARHGAP11A MAGEA12 HMOX1 CXCL10 SMARCAL1 CYTIP PLK1 HMBS P2RX5 NFKB2 GEM MFAP3L GPR18 RAP1B RRAS ITGAM TBC1D3F DUSP10 GNAI2 ICAM1 NUP54 HAVCR2 CCNE2 ITSN2 MORC3 HPS5 CD19 LILRB3 SLC7A11 DHCR24 HLA-DRB1 CDCA8 TRIB1 PHLDA2 POLR2I CD79B MMP8 PDGFRA NUP37 PKP3 PLCB1 ORC3 PPP2R1A CCL5 SECTM1 MUC3B HOXB6 PPP1R16B IGFBP7 FABP1 LIG1 PRC1 H1-10 SPOCK2 OSM PSAP SPI1 RPS6KB1 S1PR5 ERCC6L HLA-DQB1 SH2D1A PPP1R12A SRM TSPAN5 GREM1 CXCL13 NFKBIA GP1BB HGS OR2C3 COL1A2 SLC1A6 SOX15 ECM1 TLN1 KIR2DS4 GFRA1 PCSK5 RBM38 SEH1L SAC3D1 IMPG2 PLXDC2 COL6A1 DEPDC1B HLA-DOA RTN1 GPBAR1 CCNB1 ADAM2 NUCB1 CD3D IMPA2 SORBS1 LARGE1 SNX17 RRM1 FOXL1 HCAR3 CORO1A EDNRA HK3 RFC3 MYOCD LEF1 COL4A1 STK11 PDE4B IL33 LTB TMEM37 NELL2 PRODH2 MTHFD1 CD3E TPM2 PSD PIK3CD CD3G TMEM47 IGFBP3 SNX13 NR4A2 HOXB7 CDX2 HOXB4 RIPK2 GPR171 PF4 COL5A1 EPPIN MIER3 UGT2B17 MAP4K1 GRIN2B CD37 HLA-DPB1 CARD9 MCM6 MSH6 THBS1 OBSL1 MMP19 PTH2R TNF TRMT11 NKX2-3 SNRPD3 OSMR DUSP4 GCH1 CXCR6 IFNA5 VAV1 COL6A3 OGDH UGT2A3 TNFSF13B KIR2DL4 DDC PCDH9 NR2F2 PSMC6 SLC22A2 NDUFB7 DTL CD52 NDUFB4 FGD3 PTX3 AQP9 IL6 HTR6 HSPA6 PAQR8 LY9 LRRN3 TLR8 ASGR1 PRKAR2B RAD54L MYH10 LY96 PLIN4 PTPRC RNF144A FCMR TLR4 COX7C SLC6A13 LAMA3 PTPRCAP MAPK14 NRP1 SELL SIRT1 LRR1 HOXD10 MELK GNB2 GRHL2 JUN IRF7 PAQR3 CXCR1 SACM1L CTSL TFAP2C HNF4G RARA PTPN6 TIAM1 C3AR1 PFDN5 TBXAS1 IFNGR1 CEP72

Column: Table11.xlsx-BTM_Genes_Li_et_al-Column12
Genes (298): RAD21 PLSCR1 IRAG1 NFIA COL3A1 CENPA ADGRL2 RACGAP1 GIMAP6 COL8A2 LRP2 RXRA IRAK3 PSMA6 IHH FBL RNF6 SLC44A1 TCF15 PRKCQ MAGEA12 RNF11 NFKB2 NASP SELPLG LLGL2 ITM2A PYCARD RARA TP53BP2 DSE RGL4 SYNJ1 GALNT14 TNFSF13B TMOD2 HLA-DQB1 SULT4A1 IL1A SSNA1 TRIM29 TNF TGFB1 NDUFS3 RNF43 UPB1 MBNL2 VCL HNF4A ORC4 KCNQ1 PSMD14 SOCS2 COL5A2 OR2H1 AP5M1 LHCGR MCM4 IL1R2 ZNF521 PRMT1 PLAU SPTA1 VAV1 MCM10 WLS TMT1A MPL FOXO4 USP1 KLF6 SMG6 GZMA RAC2 S100A14 LILRB4 TNFSF13 RAN SREK1 RNF186 TNFRSF4 IGSF6 FCAR CXCL8 FCER1A HIBADH TRAT1 PKIG HOXB6 BHMT2 SLC11A1 DSCC1 HBEGF TCF7 KIR2DS5 PNOC PPP2R5C LRRK2 NR4A1 HP DEPDC1B IL7R PDGFD KLF1 DTX3 COX8A PROS1 HSPD1 IFNA7 SLC17A1 FBN1 NDUFB2 SNAI2 FAM135A PRDM16 IMPG2 ENG FCGR3B RIN2 GHR NR4A3 SP3 CYP4F3 PSMB8 ASF1B CD3E USP18 GPR132 CKAP2L PDZRN3 COL4A2 HS3ST3B1 NRP1 PAICS CD6 HGS PKN1 RAP2C MTFR2 SYTL2 GNB2 SNX14 SIRT1 NUCB1 TFEC TUBE1 DEF6 SLBP TSC2 MBOAT7 STXBP2 TIMP4 CEACAM1 PROK2 HOXB7 BUB1B PTPN4 SLC4A7 PALLD GINS2 GIPC2 SMPD3 VRK1 LAMC1 HMOX1 TBCK TGFBR1 S1PR3 IGK LTBP3 EPS8L3 ITGAX CELSR1 SPTB PRKCD PRRX1 ITGB3 CD200 MBNL1 IDO1 SYNPO2 HLA-DRB1 KIR2DS1 GMIP PSMD3 PPP1CC EGF POLR2J SEMA6A SPIB PEG3 DTL NDUFS6 UGT2B28 SLC37A3 TMEM64 SELL ALDH1A1 TRPM4 NUP62 IL1B PDGFRA MYOCD HLA-DRA STAT1 SH2D1A PIKFYVE OLR1 SOX15 CSRP2 LAMB3 OBSL1 MGST1 SIK1 STAB1 TMEM47 SLC24A2 IFI27 ZYX PTBP2 STK26 PTPN11 RGS1 CXCL11 LGALS4 CLGN NFAM1 CSF2RB DAB2 HOXB9 NCAPH CXCR2 ST3GAL6 RRM1 CD4 MRE11 PRKAR2B SLC28A1 LY9 CR2 FCRL1 SERPINB9 CD3G POLR1B CDC20 ASGR1 JPH2 SNRPE PMS1 CSF1R C5AR1 PNPLA8 ZNF423 ITM2C PLEK2 COL6A1 CEP76 RFC4 XCL1 ITGB4 FMR1 TBXAS1 TECPR2 TBCB LRRC19 SORT1 CCL7 VPREB1 HOXC10 JUP PLEKHF1 STMN1 GMNN TBC1D3H SIRPG MMP9 RHOG TFAP2A SLC10A2 GPS1 TRIM25 CXCL12 JUNB VCAM1 NME1 ASGR2 IFNA10 FERMT1 LEF1 NCAPG2 USH1C THBS2 VBP1 SLC31A2 SIGIRR NMRK2 PODN RRM2

Column: Table11.xlsx-BTM_Genes_Li_et_al-Column13
Genes (252): TNF UBE2M SLAMF8 RXRA TCF4 PEG3 CD22 DIPK1B JAML PLAU TXK POLR2L S100P GPR6 GIMAP1 MCM2 DGAT2 LYN LAMC2 SYK SFN PPP1R12A KCNN3 SLC2A2 RIPK2 TCHP MDFIC SPI1 H1-10 SPOCK2 TYROBP CENPE ZNF205 GH1 PTAFR NASP ICOS EHD3 HNF4G IFI30 KLRF1 SLC38A1 CD3G RNF6 SLC40A1 TFEC MELK KIR3DL1 RFC5 IRX3 PFAS TGFB2 TRIM10 USP16 IL23A GP1BB PPP2R1A ICAM1 LY9 IL1B RNF128 MAZ SP3 CCN2 RASGRP1 H2BC12 FAM20C MEIS1 VAV1 RB1 COL6A2 HLA-DQB1 NFKBIA NCKAP1L SUV39H1 SLC28A1 TGFB1 SH3BGRL2 HERC5 TNC VKORC1L1 PTPRCAP DDIAS TLE6 PCNA FABP1 IFNA8 MAL2 PDGFRB NFKBID CPA3 NPL CEACAM5 STAG2 RASSF6 CSF2RB HSPE1 CYC1 TLR4 KIF26A CDH1 OR7C2 RAB21 CR2 TCF12 CD7 ASGR2 CD68 FGFBP2 PKN1 CKAP5 SIRPG TMOD1 PRDM16 KCNH2 TMEM160 HLA-DRA MAP2K2 SIRPA WDFY4 SBNO2 PLK4 RSAD2 TJP3 PANK3 PMP22 ZBTB41 PLK2 PGM5 OR11A1 CD4 LAMA4 ZFAND6 COL6A1 JUN NCOR2 TNFRSF9 PVRIG MNX1 PSMC6 KRT19 KCNJ16 SEC63 LIF GGH LYL1 PAQR9 JAG1 MARCKS CCDC167 SFRP4 ZBP1 PLEKHF2 PLSCR4 BTC RANBP1 PHTF2 CXCL13 POT1 NRROS RBM38 TMPRSS3 EMILIN2 KCTD12 CCL8 COL5A2 STIL SP100 NAV1 MTMR8 NBEAL2 THBS1 PDE5A SLC39A5 UQCRFS1 ARHGAP45 PLN SLAMF7 AP5M1 COL4A2 SNRPF CDC50A MAP3K10 XK NDUFB6 NR4A3 CDC23 PRF1 ENO2 TIMP1 SLC25A46 CLSPN CXCL8 WNT11 KCTD16 SMC1A KMO TTC19 SLC17A3 C7 RAB18 PCLAF TBL3 PSD3 F2R TNS3 TNS1 HOXB9 SLC7A5 HIBCH NUP85 TK1 HTR3B SORT1 TSEN34 TLR10 SLC4A3 ASGR1 COMP SMARCA5 CXCR5 LTB4R2 VCAM1 BLTP1 HLA-DRB4 UPF3B FOXA3 SMAD1 FCRL2 UTP14C SVIL STRN3 TSPAN8 MPDZ CCDC198 UQCR10 RAN TAP1 LAT IL1R2 KIR2DS2 HLA-DRB1 PRTN3 SCD TNFSF13 ABHD17A FCGR2B ENG S1PR3 POU4F2 HNF4A STAT4

Column: Table11.xlsx-BTM_Genes_Li_et_al-Column14
Genes (219): CIP2A VSIG10 TTR KIT TCERG1 BPIFA1 SDC1 SHTN1 NNMT CAVIN2 NINJ1 MAFF F5 HERC5 TCF4 ITGB2 TNF SPI1 RELB UBASH3A CCN2 SEC23A GIMAP7 PMS1 NOS1AP PPP1R15A SLC2A2 GPNMB CXCR5 DMGDH RAD21 ZFP3 USP18 MCCC2 STAP1 TWIST1 NEK7 TUBE1 PHB2 PSMD3 RASGRP1 TK1 VWF H1-10 PF4 TPX2 P2RX1 HLA-DRB1 SLPI RCN2 CD24 MPP1 RAD51 ZFAND6 GNG7 TUFM GINS1 LCK CD86 GAB1 OR7D2 KNL1 PIP5K1B ASGR2 UQCRB TAF9 PRKCD MAPRE3 IFNG TNFAIP3 GIMAP4 CPNE2 MEIS2 ADGRD2 ECT2 CLDN3 PREPL RAB33B FUT3 RORA CXCL1 BLVRB TOP2A FANCD2 THBD RNF6 PCNA TLN1 LSR FBXO5 MYH10 LPCAT2 KMO TTC7B MUC13 LARGE1 UNC93B1 CD96 HNF4G FCGR2A SFRP2 SLC35A1 SLC40A1 NOP56 PPP1R9B EBF1 TLR8 NR1H2 LTF VCAM1 TAL1 CDC25A HMGA1 SLC16A3 SLC17A1 MED1 COL5A1 SGK1 ELOB XPO6 PLN SNRPG MYOZ2 ADGRE3 CXCL5 SFRP4 PKMYT1 FCRL1 ESAM TTC1 RAC2 RPA1 CENPF ZYX CD5 JUNB POLA1 EMC2 SESN3 ANPEP SRP9 SCD NUP88 NELL2 KIR3DL3 NHLH2 STMN1 RELCH PERP CFB VGLL3 UGT2A3 VPREB1 PCNP HSPG2 ZDHHC17 CTSS NAPA ITGA7 RASGRP4 SLC3A1 TRIM17 UROD E2F8 FLT3LG TNFSF13 ECM1 TRIM15 TANC1 WWTR1 TC2N IFIH1 DCAF1 TSC2 RUVBL2 SIRT1 KIR2DS3 MYH14 TAP1 NDUFC2 NLRP3 USP1 COL6A3 FCRL3 GIPC2 SLC28A1 TIMP2 CCR6 S1PR1 POLD1 FAM20C CDK1 PBX1 NFKB1 SIT1 SERPING1 LILRA1 SP3 MCM3 MMP1 RPA4 MAP7D1 PTK2 GJC1 PEG3 NUP54 HLA-DRB4 COL6A2 LHCGR HGS UQCR10 KIR3DL1 SATB2 TPM1 SLC31A2 RGMA PROS1 VAV1 PTGER2

Column: Table11.xlsx-BTM_Genes_Li_et_al-Column15
Genes (179): RBM7 SP3 MGST1 SOX4 TNFRSF4 SPDL1 SLC17A3 SYNE2 GIMAP6 LRRN3 TIGIT FCGR2A DPYS DOCK5 FN1 FCER1A SORT1 HESX1 SSBP1 MMP12 GNLY TYROBP SRP9 VWF SLC24A4 PIP5K1B PTGDR GNB4 MAL ZBTB41 NEDD4L SMIM14 CXCL6 PECAM1 TAS2R10 OR7E24 EGFR PDGFA ORC4 ASPM SLITRK6 CD72 RNF138 TGFB2 SMC1A TFF3 RHOG CFD KIR3DS1 COL5A2 RHAG EOMES BST1 FCER1G NR4A1 MAP2K7 IL12RB1 FCGR2C YAP1 RASAL2 RPE KMO EXO1 LRRC25 RELB SAMSN1 SGMS1 MED23 HMOX1 CD3G TXNDC9 REEP1 PAX2 ELOVL4 NDUFS4 SLC7A11 CD7 UBE2S TNS1 WWTR1 PKP3 OPRM1 COL6A3 XCL1 MEF2C OSM CEBPA SGTB PRKDC POLA2 NID2 PROK2 CXCL10 SLC5A10 CHUK MLF2 CXCR2 SPAST PPP2R1A KLRD1 LAPTM5 NTF3 NFKBIA GP1BB UBASH3A SIRT1 SNAI2 TF CTHRC1 OLFML3 DENND5B MMP19 THEMIS ANXA3 STRADB TGFB1 HOXA9 NPIPB15 CLDN4 HLA-E ZNF485 ENG SLC6A13 PLEKHF2 SYNJ1 NDUFA8 POLD3 USH1C EREG KIR2DS4 VPREB3 SFN SUV39H1 IFIT1 SIRPA FUT4 FANCI HGS VPS41 MSC NR1H2 UQCR10 RRM2 SFRP2 FCRL2 FCRL5 RBBP8 TTLL9 GPA33 TNFAIP6 MELK CSMD1 CENPH MCM4 CD33 MMP1 NRBP1 ERCC6L TPM2 ZKSCAN4 PRL NINJ1 SVIL LGALS4 NUP42 UQCRB UXT TSPAN2 NAV1 CDC25C LARGE1 GPNMB PCDHB11 RPA3 NAA15 THBS1 TLK1 YPEL4 ADGRG1

Column: Table11.xlsx-BTM_Genes_Li_et_al-Column16
Genes (151): POLE2 CD6 CD79A CD8A PCLAF LRRC19 FGD4 MEFV TNIP3 FCGR3A RGL1 ALKAL2 SLC35A5 CFH ZMYND11 CENPI TRIM10 DOCK5 RANBP1 SP3 ELANE MEF2C STEAP3 TLK1 ADGRG1 RNF6 SLC15A3 PROK2 TNF PLAUR THBS1 GIMAP8 POR YAP1 OR10H3 ORC1 KLRK1 NLGN1 TNFRSF9 SCARB2 FES POU4F2 TIMP2 ESPL1 SLC17A1 EBF1 SEMA5B PLEK MARCO COL6A2 TYROBP ECT2 SFN VCAN TGFB1 STEAP4 GRM5 FN1 FXYD2 PDE4B VIL1 GRAP2 GP1BA MAP3K10 TBXAS1 NRBP1 ETS1 NR4A2 PDLIM7 GMDS HLX BTK RALY MCM5 SLC12A2 NUCB1 TCF12 MMP28 SLC11A1 PAWR PANK3 VCL MEIS1 SUCLG1 LPCAT2 CXCL9 NFKB2 NLGN4Y GGTA1 KIR2DS5 SPINT1 TSNAX CCNA2 ITPR3 KYNU FANCL RRM1 SH2B1 NDUFS7 RHOH IL1B ZNF573 PLA2G2D SYNJ1 AGPAT3 F11R CDC45 ANXA5 ZNF189 RAN CLDN7 PRR15L CD36 PRIM1 POP5 PPP1R12A TAGLN HLA-DOB SPOCK3 SLC6A12 TGFBR3 TLR7 TMX1 PKIA HLA-F SLC35A3 FOXM1 FKBP1B NBEAL2 UQCRC1 IL2RG DCN TAF5 CLEC7A MMP9 TMPO XK EDNRA NPIPB3 SLC3A1 IL2RB XPO1 GUCY2C CXCL11 FCRLA OSMR ATAD2 IL18R1 PDGFA UQCRQ SLC14A1

Column: Table11.xlsx-BTM_Genes_Li_et_al-Column17
Genes (137): SLC17A3 RNF17 SLC7A11 PPP2R1A PHTF2 APOBR SLC35B3 TLR7 C5AR1 TPM1 PRKCQ PDGFRA RFC5 SACM1L RACGAP1 TMEM176B XCL1 EPPIN SPINT1 TLR10 TRIP13 EPB42 MAFB RHAG PLAU TSC2 CD8B GINS1 SLC19A2 SLC14A1 NCR1 FBN1 SIT1 ADAM9 EPB41L4B TRIB1 HLA-G NDUFS8 PRDM8 ST14 TNFAIP3 VCAM1 PLK2 EFEMP1 UPF3B NR4A2 KIR3DL1 HHEX PSAP VPS4B IL1R1 ORC6 CXCL12 SLAMF7 FBXO5 PTX3 FAH IRF7 MAP4K1 PRIM1 PPP1R12A NPY PROS1 FCGR3B GAL3ST1 FKBP14 MEFV KITLG GP9 TMEM158 GPX2 SLC35A5 DOK3 CRISP3 CDC6 FLT3LG KIF20A UBE2M ENG SRP9 HNRNPLL ZNF623 CD79B FOXO1 CELSR1 MS4A1 SLC6A13 SIPA1 SLC5A4 UBA3 RNF128 SLC24A1 CFI ITGA2B BPIFA1 PPEF2 NUCB1 RAD50 MPEG1 GLCE CENPK CCNB1 MCM6 CSK AURKA IL10RA TAGAP PUS7 HMGCS2 APCDD1 SLC31A2 TGM2 ICOS NKX2-3 JCHAIN USP1 RANBP1 TRPC3 SH2D4B PTPRC PSD PKN1 USP9Y IFI27 NAV1 TFDP1 ITK SLC5A8 SCN1A PLAUR MYOCD NEK2 GZMA UQCRC2 FGR PFN1 TNFSF13B

Column: Table11.xlsx-BTM_Genes_Li_et_al-Column18
Genes (127): GATA3 VAV1 IFNG TNR GINS2 FFAR2 PFN1 SERPINA1 CDC7 SPRY4 CORO1A MEFV EPPIN ZNF503 SEC63 TMEM106C SLC26A3 FBXO5 RFC2 RNF186 IRF8 ELOVL7 ZFAND6 RGMA CD151 HEPH TNFRSF1B PKMYT1 SLC31A2 USP18 STK32B FCGR2B MCM2 OR7E24 PDGFRB FN1 SNAPC1 UQCRH EPCAM MS4A14 SELENOP SP3 KIR3DL3 PKN1 RAD51 PTGS2 RAD54L HVCN1 UQCRFS1 SLC6A13 CHRM1 KLRK1 RNASEH2A CTLA4 CCNB2 CXCL13 PRKCZ TLR7 SIK1 TNF RHOG SOD2 JAG1 IL1B GBA3 CACNA2D3 GAB1 GZMB OTULINL TPD52 CR1 RETN UTY EFEMP2 IFIH1 TMOD1 TRAT1 PRKCQ CENPM ITGA5 FPR1 HNF4A TNFRSF13B SLC15A3 PTBP2 CXADR TPM2 IGL HIC1 P2RX5 OAS1 LCK STXBP2 ZNF367 HLA-DOA PLEKHF2 ST14 TLR8 FCAR SLC7A9 FSTL1 PTK2 TFRC AQP9 PNPLA6 AURKB SLC35B3 RARA XPO1 CST3 SEH1L DPYD MCM7 ZAP70 CR2 TRIM49 SMARCAL1 VPS4B TAT TCF12 YWHAH SLC40A1 ZMYM2 TPM4 KIF4A NDST3 ITGA2B

Column: Table11.xlsx-BTM_Genes_Li_et_al-Column19
Genes (104): HLA-DPA1 GLYAT TAS2R16 DUSP6 PLK1 IL1R2 ZBP1 MTMR11 UQCRQ SEC14L2 CXCL8 CXCL2 ARAP3 TMED6 SLC35A3 GGH PCLAF EMILIN1 HMMR SERPINB2 HJURP ANKH IFIT1 OLR1 XPO1 PRKACB CAV1 TNC CCR1 UQCRH SLC4A1 RTN1 KIT CTSG TIMELESS KLF5 SLC22A4 WASF3 PGD PTPN11 LAMA4 HNF4G CXCR5 BIRC5 CRTAM GIMAP6 MCM4 KLRB1 SELP PSTPIP1 SERPING1 FCRL5 CENPN SH2D2A FPR1 TCHP CDK1 NEMF TNFAIP2 PLCB1 TJP3 FES GH1 TECR UBASH3A TLR8 ZFYVE16 PPP2R1A FPR2 CTSH RFC2 TINAG GZMH POU4F2 PCDH9 FREM2 ITGB3 EPS8L3 RANBP1 TMCC3 IL1RAP FXYD6 POR TRPM4 SLCO4C1 SLC7A7 UBE2M RFC3 HLA-DQA1 UBE2C ITGA9 ITGA4 TNFSF13B OAS3 TNFAIP3 MCM8 CCNE2 ITGB6 NKG7 ZDHHC17 VPS4B FZD8 TMEFF2 PNPLA6

Column: Table11.xlsx-BTM_Genes_Li_et_al-Column20
Genes (90): TSPAN5 TRAM2 GPM6B ADAM9 DYSF CD14 RRAGD CXCL3 CCNF DPP4 FCRLA NKAIN4 RFC4 PML LIN7A GZMM PLK4 UQCRQ SEMA6A ARG1 IGFBP7 TOPBP1 VSNL1 PTPRC FPR2 GIMAP7 KIF11 GAB1 TMEM218 IMPG2 E2F5 FA2H SNCA GATA3 TGFB1 MCM6 PLPPR2 CXCR6 SLC27A2 SPNS3 SKP2 MYB ITGAV FHL2 LAMB1 PPP1CA MND1 ITGAL SIX5 S1PR5 CDK2 PLPP5 MYOF CENPO KLRF1 PPEF2 SREK1 BRCA1 UNC93B1 SGPP2 HSPA6 IL1R1 PRKAR1B CTSH EDNRB IFIT2 ZWINT VSTM1 TAT RAP2C KIF14 IGLL5 RFC3 LGALS4 DUSP6 TMC4 TM4SF5 SLC25A21 ITGA2B SIPA1 SIRPA SMARCA5 WNT11 TNFAIP6 ZPBP LUM PTK2 IL22RA1 NCAPG2 NLRC3

Column: Table11.xlsx-BTM_Genes_Li_et_al-Column21
Genes (78): TGM2 JAG1 G0S2 EBF1 GATA3 CD163 EOMES KCNE4 NOX4 GPR25 CXCL5 RFC5 CDK4 CD151 KLRK1 SLC43A2 GATA1 TCF15 IGFBP3 MARCKS ITGB3 TNS1 DNAAF10 POLE2 BRIP1 ARHGEF10L TMEFF2 CDC20 IL18RAP TACSTD2 RGL1 SRP9 TGFB1 FCER1G KIF20A MMP2 MEP1A PPP2R1A ABHD12 TSC2 RNASE6 HOPX EMILIN2 ZWINT MEIS2 PTX3 GXYLT2 SELPLG IFIT3 FABP1 SLC16A3 SLC31A2 STAG2 GNLY HLA-DOB PTPN7 WFS1 NR4A3 SGO2 RNF138 RAD51 PTPRK SLBP IRAK3 TRIM15 MFAP2 ST18 RFC4 ERCC6L LGALS4 OIP5 PTPRC ITGAM CXCL1 IL1R2 FCGR2B TRAF1 LAG3

Column: Table11.xlsx-BTM_Genes_Li_et_al-Column22
Genes (74): KIF18A GH1 KCNK5 MMRN1 SLCO4C1 ENTPD1 LRRC19 ITGAX TSPAN13 SLC16A3 GPR171 SHCBP1 SYCP1 NOX1 MXRA8 IFNGR2 MELK HM13 TRA NRP2 GATA3 SLC7A7 KIF23 SLC26A3 GSN TPTE TGFB1 RFC5 ZNF205 SPOCK2 ORC6 ITGB5 UBE2M FZD1 TLN1 GLT1D1 NIBAN3 UGT2A3 HHIP IGL RMI1 GIMAP2 IL18RAP UBE2T ATP8B4 CD1D NAT8 SLC4A1 TPM1 CDC25A TMX1 JAM3 RRM2 FAM3D NRIP3 ADGRE1 SORCS3 LAG3 IL1R1 SECTM1 BUB1 ITGB2 PTPRCAP CD37 CDKN1A ZDHHC17 KDR RARA TRAT1 NKG7 CXCL6 RNF6 STMN1 MFAP4

Column: Table11.xlsx-BTM_Genes_Li_et_al-Column23
Genes (66): GPR171 CNR1 PVRIG MYH10 WEE1 TRIM49 BUB1B SIGLEC16 FOXA3 FLRT2 TAT ZAP70 FGR FCER2 JAM3 PTPRR GPR82 HBZ HCAR3 ICOSLG CDKN1B KCNJ15 LAMB1 GZMA SLC7A7 SYK CXCL9 IGK NR3C2 EVI5 MFAP5 SLC41A2 AZU1 MAD2L1 CENPU LGALS12 SHCBP1 JUP AMIGO3 SIRPG MUC3B RPA3 NR1I2 HMOX1 ICOS FBN1 TUBG1 IL18 PCNA NID1 RPA1 KIF2C USH1C RSAD2 ROCK1 TNFAIP8 ZNF700 FCER1A ZYX PLEK PPARGC1B IL2RB ABHD12 CD302 CDC25C TLN1
